Source: Rummagene, which extracts columns of genes from supplementary tables. Genes are given as human symbols even where the study used another organism, and not in the table's order.

Genes (2222): RNF103-CHMP3, H4C11, SELENOI, LYZL1, MYL12A, KIAA0040, ZNF76, ARFGEF3, DEK, TTC31, PBXIP1, THNSL1, PWWP3B, IQSEC2, GCKR, ERCC6L, ACOT13, NPL, MKX, SASH3, PRR32, EMILIN1, IL1RAPL1, EPC1, RPL36A-HNRNPH2, APEX2, IFT172, SYN1, MRPL53, OTC, VNN1, DUSP12, KIF13A, ZSCAN23, CYS1, NOL7, VCX3B, MBNL3, AIMP2, SNRPC, RPL39, DCST2, OR6K2, TFDP3, QRSL1, XPO1, TOGARAM2, DPY30, FCGR2A, PSMD12, GAGE13, ELF4, CSTF2, KRABD4, PKHD1, RWDD1, CD1B, RSPH9, CHST7, PDE7B, NCF2, GIP, MOCS1, RADX, JARID2, CCN6, PEX3, NAGK, APOBEC2, RPL7L1, PBDC1, ZBTB33, RADIL, INTS6L, CCDC28A, CMTR1, FUNDC1, H2BC5, COL12A1, MXRA5, CUL2, F11R, LPAR4, TBC1D32, CYB5R4, VMA21, DCAF8L1, LAMA4, PPP2R5D, MAP3K3, RCAN2, PMF1, ADGRF1, BCORL1, HNRNPH2, AQP10, NKAIN2, TMEM214, SCML4, F9, TBX4, AKAP7, TBC1D22B, SFMBT2, FAM133A, KIRREL1, KDM1B, USF1, HIVEP2, CLCNKA, IFI16, DDX53, KPNA5, CPSF3, FANCB, TRAPPC3L, GTF3C6, S100A14, RSU1, GLMP, VPS54, ASF1A, C6orf132, TMEM17, DOK1, GATA1, RAB25, RPS6KA6, PLXNB3, SVIL, RBMX2, HADHB, H2BC13, BEND2, ADCY3, ADGRF5, YME1L1, FNDC4, MAP7D3, WTAP, ASB9, CELA2B, SSX5, TMEM187, TSPO2, ASCC3, GLP1R, FOSL2, CA5B, ZNF512, LAMC1, HCRTR2, XPO5, DENND4B, BMX, HEBP2, YPEL5, TAF1, LTAP1, ARL13A, VSIG8, CD1E, PTF1A, IL13RA2, CEP162, SRPK1, MAGEA1, SMG8, PPP1R14C, BTN3A3, TEDDM1, GPC3, GTF3C2, PTRHD1, PCYOX1, LOC100533997, NFYA, KLC4, SMOC2, AGPAT4, TNRC18, IDS, TSTD1, KIF4A, UCMA, ABCC10, GPR146, STAM, CT45A6, PRIM2, NECTIN4, NUP43, MAGEB17, SMS, GABRR2, H4C3, LDOC1, PREP, OPN1MW, APCS, H2AC14, MLIP, RAB33A, LPA, PNPLA4, PMF1-BGLAP, UQCC2, UCN3, BEX3, TMEM244, H4C12, SLC6A8, ZBTB7B, GATA3, MEIS1, RBAK, NR1I3, SLC25A44, MAD2L1BP, PRPF18, MANEA, YIPF4, KRTCAP3, H4C5, NAXE, AIM2, REPS1, TMEM151B, LRP11, SYNCRIP, NBDY, GPR173, UNC5CL, H3C6, RAP2C, SLC4A1AP, USP6NL, ZUP1, H2BC14, TIMM8A, FCRL1, PIP4K2A, HMGN3, MYLIP, CLDN2, STK38, OSR1, FTSJ3, UBQLN4, TAAR2, RAB40A, MYL12B, DIAPH2, DST, LRRC1, NAP1L3, RTKN, SLC25A14, TET3, ADGB, KIF3C, SLC17A5, GLUL, ZNF391, TCP11, TRPC5, MRPS10, CTRC, RAB18, STX6, KCNK17, ANKRD66, NHS, PEX39, TAB2, FUCA2, COL28A1, TMEM14A, L1CAM, NRP1, C6orf58, SPATA31H1, TCEAL1, FUT9, PRRG3, AP5Z1, ABI3, GCNA, RPS6KA2, PRDM13, SFT2D1, MLLT10, PTCD3, H3C1, SKIDA1, NCOA7, AMD1, XPR1, ASXL2, AUP1, RNGTT, PGC, CGREF1, ATP7A, GPM6B, VGLL1, MCTS1, TGFA, TPMT, LAGE3, C6orf141, ARL5B, ITLN1, FAM228A, RBMX, PCMT1, ENPP3, LENEP, SRD5A2, NR2E1, CHLSN, ARSF, PHYH, WASF1, MARCHF10, RMND1, ARPC5, DNAH8, STXBP5, SMPD2, SNF8, PCDH11X, EFNB1, IRAK1BP1, TCEANC, POM121L2, OR10X1, RNF146, MRPL24, PCYT1B, FIG4, AHI1, RTL5, OR6N2, GKN2, KIAA1586, AGBL5, GPC4, SLC9A6, PLP1, CGAS, GPR143, LRFN2, KIAA1210, FANCL, KDM5C, TMEM164, FMR1NB, WDR54, NHLH1, FCRLB, HDX, USP51, NCOA1, BRPF3, H2BW1, ULBP1, IDI1, KIAA0319, HAUS7, GK, PPP4R3B, ZMYND11, CRTC2, TAF9B, C1GALT1, NRSN1, FAM163A, CCDC121, FAAH2, CD5L, RAB9B, CNKSR2, PXDN, CRYBG1, TSPYL4, AKR1C8, TEX11, SH2D1A, RWDD2A, CD1A, ETV3L, GH1, RPS4X, CT47A7, CUBN, DYSF, TBL1X, LONRF3, SDHC, COX7B, OR10Z1, CKS1B, CT45A3, TFAP2B, OPN5, SHCBP1L, FAM161A, CD2AP, SPIN3, FATE1, VNN2, AMMECR1, F8, CAD, PTER, H3C2, MXD1, CLIP4, DNMT3A, ATP6V1B1, SCIN, NET1, HTATSF1, H4C1, ERLEC1, SNX14, PABIR3, ZBTB24, WDR27, PROSER2, NOS1AP, RTL8B, S100A16, CNPY3, CCNQ, UBE2Z, RPL10A, TAAR5, ETV3, CYB561, JCAD, FRMD4A, ODAD2, TMEM47, SMC1A, TAGLN2, SUV39H2, LARP4B, CLIC2, RASGRP3, LATS1, CLPSL1, ZCCHC12, TRIM46, CDX4, ITSN2, PNO1, DQX1, H2AC11, PRG4, GMPR, NOX1, UBL4A, DNPH1, S100A3, TDP2, SPRED2, TREML1, FAM50A, SNX17, RAB1A, MCM10, FKBP1B, OR6K3, ANKRD30A, CAPG, TBCC, CRIP3, TNR, BGN, TEX13C, XAGE5, DOP1A, TEX261, PLEKHM2, SUPT16H, SLAMF7, DACT2, UMAD1, GCFC2, ILF2, SPATA46, FANCE, CAPN14, EPB41L2, PEX6, VCF2, OTUD6A, TOR1AIP2, ATOH8, POF1B, TEAD3, PTCHD1, YIPF6, PRSS16, MED23, CAPN13, SHPRH, C1QL3, WBP1, MCHR2, CSH2, OCM, FAM47C, TEX28, PYHIN1, LPIN2, BEX1, TMEM82, GAD2, VRK2, RENBP, TDRD5, RRAGB, H2BC9, SRPK3, SH3KBP1, SLC17A2, OLFML2B, PDZD4, ZNF711, ELMOD3, AXDND1, GPR50, RIPPLY2, TNN, H4C8, FHL5, BMP10, TRAPPC2, H3C10, MRPL18, CCDC47, SMPX, GLO1, RNASET2, BEX2, TRABD2A, RGS16, MDFI, TAF3, TSPAN6, PLS3, TRMT61B, CUL9, ATP5F1C, TSACC, SLC16A10, H2AP, MTMR1, MAGED1, PNISR, TBX2, SRARP, LMNA, GSTA2, UBAP2L, CAMK1D, RBM10, IP6K3, PRKCA, HCFC1, NUP153, CELA2A, RPS10, SYP, ENKUR, CDC40, CACYBP, VSIG4, PIGA, TRO, SNX3, SMG5, RNF128, CRABP2, RBM3, NDUFA1, SENP6, TOMM6, ZNF157, VSIG1, HSPB7, RRAGD, APOBEC4, ARHGAP36, APLN, HEATR6, RGL1, PPM1D, DEF6, PCDH19, ZSCAN16, KLF6, H4C7, PCGF1, CILK1, OR6K6, CLCN4, ADAM17, FBXL18, FHL1, SPACA1, PIM1, TENM1, ZMYM3, RSPH4A, OR13H1, POPDC3, DEFB110, PRR11, TSPAN7, NHLRC1, LYZL2, NPR1, MPC1, CXorf51A, RBAK-RBAKDN, GFPT1, EDA2R, HMCN1, RP2, CHRDL1, CFP, ZSCAN9, TPD52L1, ZNF449, H2BC12, EHBP1, UBR2, MAGEB6, MED12, SLC35F6, BCLAF3, STAMBP, RNF2, RAB23, PPARD, TRAF3IP2, MTHFD1L, TGIF1, DACH2, TTK, PFKP, APBB1IP, SANBR, TANC2, TEX35, PSMC5, BYSL, WDR13, CIMIP6, BEX4, ARL4A, CDKL5, TKTL1, RPS10-NUDT3, CDC5L, MCF2, TCF21, UST, GABRQ, ZFX, TPO, FGF13, AKR1C1, SLC35F1, SLITRK4, HPCAL1, MAGEC3, SLC25A27, NAP1L2, ELK1, PASD1, SERTM2, MAGEB1, HDAC8, TAF8, LMBRD1, AVPR2, KLHL29, SGK1, AFF2, CUL4B, PLEKHG1, TMEM200A, SIM1, NMT2, MAGEB18, WDR37, PDIA6, SCML2, PARD3, WDR44, TRIM38, ADGRF4, LBH, FAM117A, PHEX, TMEM79, SPDEF, AP1S2, STS, DCAF8L2, DCDC2, CCNY, PSMD10, G6PD, BICRAL, MTRES1, APOA2, PPIL1, CCR6, IL2RA, PAQR6, GLCCI1, PNPLA1, SLC4A5, HADHA, KLHL31, GNGT2, KLHL34, CD40LG, FGD1, MECP2, CFAP36, TAF7L, TMEM217, CCNB3, CALML5, ZXDA, FAM162B, UGP2, ARHGEF9, S100A9, OSTM1, GAREM2, ACKR1, SOX3, ALDH8A1, SMPDL3A, NDUFB11, MEMO1, MRC2, PIR, PTGS2, OR10G3, FCRL5, HDDC2, JTB, PLP2, TFAP2D, OLAH, ABHD1, H4C4, GPR6, RBMXL3, TMEM236, VEGFA, MAGEB10, CADM3, LAMC2, UQCRHL, XK, ALG13, RBKS, ATG4A, MRPL35, PCSK1N, SLC39A12, SHROOM4, ETV7, APOOL, CENPI, MRPL33, HACE1, GLRA2, BABAM2, ANXA4, TNFRSF21, OPTN, TACO1, PDK3, ECHDC3, SMIM29, H1-5, VIM, CD244, TSR2, KCMF1, GABRE, RLIM, MED14, FCGR3B, PPIL6, CEP57L1, MYO6, CLTRN, FDPS, HELZ, SLC26A8, DDX42, MEA1, ZNF81, S100A5, RAB39B, PPP4R3C, SERTAD2, GSTA5, CD1D, P2RY10, DHX9, H3C3, BEND6, MTCL3, PMVK, RPS6KB1, CELF2, ADTRP, CTAGE9, ODR4, DCX, FOXP3, S100G, STARD8, ASB12, ZSCAN26, YIPF3, SAYSD1, TREM2, RNF182, SPTBN1, CEP112, KHDRBS2, SLC6A14, RNF113A, PDZD11, RGN, GABRR1, CHTOP, SESN1, AKR1C2, GON4L, ACBD5, GKN1, FAM47B, DNAAF6, IL20RA, UBE3D, MRAP2, RANBP9, CARMIL1, ITGA8, TMSB15A, NUDT11, TTBK1, IL13RA1, MAPK14, FKBP5, SERINC1, TRMT1L, GPR63, GCM1, SAGE1, GCLC, REPS2, KIAA1217, RPS6KA3, SLC25A5, TMEM51, OARD1, MCM3, KCNJ10, RAC1, OLIG3, ZNF75D, KCNK3, SRSF12, ELOVL4, LEMD2, PM20D2, SCGN, KIF5B, CT47A10, H3C12, CDK16, AARS2, IKBKG, PLG, ATXN3L, SUPT3H, CYTH3, PFN4, TOR3A, MAPK13, ZDHHC15, GRM1, MMS22L, YY1AP1, HMGN5, CLTC, CCZ1B, PUS10, PRKX, POLA1, MMGT1, THBS2, ILRUN, SAT1, CACNA1F, ACTB, MOSPD2, BRWD3, PIGM, RPL10, MAGED2, UHMK1, KLF8, KATNA1, MEX3A, GSPT2, MED20, XAGE3, MPV17, H1-6, FLNA, CHD8, CRIPTO3, TIA1, CD83, STAG2, VTA1, ADAMTS4, VMP1, ADARB2, SPANXC, AKIRIN2, ASB11, RUSC1, DCAF8, CTAG2, PTCHD4, GAGE1, FSCN1, MAP3K4, CD79B, GINM1, ME1, WDCP, PHACTR1, RBM24, ABCB7, ZNF184, HBS1L, TNMD, LTV1, CHRNB2, SH3BGRL2, NKAP, H1-1, SLC25A43, MBTPS2, ERAS, GTPBP2, PEX7, PRTFDC1, NLGN3, ASAP2, BCAP31, BMP15, GPRC6A, RTL4, H4C2, EPM2A, PRDX4, BMI1, TCP1, EBLN1, FCGR3A, PAGE4, EOLA1, RHAG, GLOD5, ARHGAP12, UBE2Q1, ANKRD16, DHTKD1, KLHDC3, ARHGAP21, NSUN6, SOAT1, ATP6AP1, GDPD2, H1-3, CDC123, MID1, KCNE5, PTK7, HSPA6, RRM2, COL10A1, TSLIG3A, PNRC1, CALML3, RPP38, CLVS2, COL21A1, TREML4, CLCNKB, CCNC, PRKCQ, KHDC3L, PRSS35, MAGEC2, UBXN2A, BCLAF1, KIF6, ARAF, SCN4A, TMEM106B, LGSN, MPHOSPH10, CA4, TIMCC, PPP1R3F, FCRL3, RGS8, RIPOR2, SLC35A1, FOXP4, H2BC3, NUF2, HUWE1, RPA4, SF3B5, CIB4, SMIM10L2A, IMPG1, RSPH10B2, GUCA1A, ZNF275, SLC17A4, CT47A9, UAP1, GLA, HSF2, S100A13, HPRT1, LYRM2, TTLL2, SEC63, SCUBE3, PCBP1, RIPPLY1, GJB7, DCST1, MYO3A, UNC93A, PFKFB3, VAX2, VBP1, NR0B1, LORICRIN, CCN2, MRPS18A, NUDT3, FNDC1, NOL10, IGF2R, RPS27, POPDC1, OTUD1, ICA1, METTL3, SPOP, METTL4, ARMC12, PLA2G7, HDAC6, NLGN4X, MFSD2B, MASTL, IYD, REV3L, FIGLA, SLC25A53, KCNH6, H2AC7, RTL8A, CEP68, MAGEA8, NXT2, CTPS2, CRISP1, COP1, HMGB3, DTNBP1, SMG7, FAM20B, TBPL1, PGBD1, ECT2L, ZNF322, DRP2, ATP11C, SHE, MAN1A1, FBXO30, NXF3, TASOR2, TAAR1, FAM120C, HNRNPC, H2AC1, GRM4, GPR34, ENPP4, ATRAID, MRPS14, COL4A5, FRMD7, NLRC4, APOO, MTCH1, SMLR1, MAGEB16, CENPW, ABCD1, NUDT10, PPOX, GRPR, SEMA4F, FAM131C, KIAA0408, FAM199X, KLHDC9, PLB1, C2orf81, CFAP126, ENPP5, SACK1B, BTK, DLG3, TCEAL5, CLIC5, NHSL1, B4GALNT2, SLC22A7, CLCN5, OR6N1, PRPS1, UPF3B, RPS12, RGS4, H2AC12, SAMD3, PRPH2, MSTO1, GNMT, ARMCX5-GPRASP2, MPP1, KRTCAP2, PRR29, EFHC1, PAGE2B, TRDMT1, ITGB1BP1, SMARCD2, POU3F2, MCEE, RAB44, FAM156B, SLC2A12, ELOVL5, GTPBP4, SEPHS1, BTN2A2, LANCL3, CDK19, ARMCX2, IL17A, PRPS2, RAET1G, CHIC1, SEC61A2, HDAC2, PABPC5, SH2D2A, IER5, TBP, TCEAL7, DDR2, ADGRG2, CACNG4, RHBG, KDELR2, NMBR, ARSD, SLC17A3, TRMT2B, OR2B2, FAM228B, KLHL4, WAS, CD84, EDN1, CNGA2, SNAPIN, EGFL6, RTL9, DGKK, WWC3, ANOS1, GRIK2, GPR158, TENT5D, CRISP2, PGAM4, LCLAT1, HACD1, COXFA4, ARHGAP18, ZC4H2, SLC16A2, HFE, CYP2W1, NCSTN, PNLDC1, GPR101, PLEK, MAGT1, ESX1, PKIB, PPIL4, GAB3, LGALSL, MOGS, KCNJ9, ADD2, BCL11A, EPHA7, ALMS1, MTO1, GSTA1, AIFM1, ARMCX4, GPN1, SCML1, GAGE12J, IRAK1, COPA, NAA10, TBC1D7, CCND3, WNK3, EFHC2, TIMP1, DEMA1, GPLD1, MAMLD1, ANTXR1, ABRACL, PLAC1, TRERF1, EMD, MAGEB2, SLC35D3, GPRASP2, TRMT11, C6orf120, HDGF, HS3ST5, VEGFD, ACTG2, H2BC17, PACSIN1, C10orf67, ITIH6, SLC60A2, NES, S100A12, GAGE12D, LTBP1, EOLA2, PPM1G, CEP350, TMSB4X, LY9, PRICKLE4, SLC18B1, LCA5, DAP3, IGSF9, KDM3A, MOSPD1, DNAJC5G, ATP8B2, C2orf42, BIRC6, ACTRT1, SF3B6, FRK, TP53I3, ITLN2, IVNS1ABP, MR1, CXorf65, DCTN1, TDRD6, DDX43, IDI2, SIRT5, RPF2, CNRIP1, SHROOM2, CT47A6, VGLL2, PAGE1, POLR1C, SAMD5, PGLYRP3, ANKRD53, RNF216, PHKA2, ARHGEF6, KHDC1, MDGA1, FHAD1, IL2RG, PAQR8, PEX19, GABRA3, ENPP1, RIT1, PBOV1, NHSL2, C1orf226, ZFAND3, H2AC8, TEX13B, PMS2, COMMD3, FCRL6, ADAR, MAGEA11, LHFPL5, ZNF182, OTX1, LIN28B, GPER1, APLF, SOX4, PAGE2, PLXDC2, GLYATL3, RNF103, CRISP3, EMILIN2, SPANXN3, GPR75, TGIF2LX, SSX1, SLAMF1, PNPT1, ZCCHC18, CCDC167, HSD17B7, FABP7, MOXD1, SH3BGRL, SASH1, MRS2, RTN4IP1, PI16, SALL2, CHCT1, RPS27A, H2AC17, CLPSL2, SHC1, NUDT5, STX7, STRADA, SLC10A3, DSE, CAPN6, CACNB2, FILIP1, MAP7D2, SYTL5, PGLYRP4, GOPC, FRS3, ARHGAP4, ETAA1, MORC4, SPTA1, FBH1, OR10J5, VANGL2, TREML2, DYNLT3, CACNA1E, APOH, ATP5MC1, EIF2AK1, AK9, MAGEB3, MBOAT1, S100A1, CGA, FGD2, VCX2, FTSJ1, SLC17A1, FAM47A, TLR7, ZCCHC13, EIF2B4, RXFP4, DIPK2B, CCDC7, CASK, FAM9A, CEP85L, AFDN, CT45A5, SYT11, OOEP, UCN, SEMA4A, AR, KCNN3, TMEM31, MOB1A, MAP3K7, KHDC4, M1AP, SSR2, ZBTB17, C6orf62, COMMD3-BMI1, TCEAL3, H2BC15, CCDC142, BCAS3, HTR1E, AWAT2, RPGRIP1, YWHAQ, CPNE5, SLC39A1, CASQ1, NUP62CL, SPAG6, NIT1, PSMB1, ZNF638, BTN3A1, SMIM8, MCUR1, RS1, SRF, POU3F4, C6orf89, RUNX2, ULBP2, RMND5A, ACTR2, TCEAL9, PAPOLG, PRR18, PRR30, DNAAF10, TUBD1, GPR82, DCAF7, TAAR6, MMUT, OR10R2, MAGED4B, ALDH5A1, ARMC2, ATP1A4, GDI2, ORC3, SLC30A6, SOBP, MEP1A, MPP7, NRBP1, GJA1, ZBTB2, OR2B6, PAGE3, TRDN, PHACTR2, SPANXN2, PABIR2, OR10T2, PXT1, GJB1, GPR174, HIVEP1, CALHM6, DTNB, SERPINA7, USP34, UBA1, DPYSL5, EYA4, SPANXN1, BAMBI, BEND7, FBLIM1, SRPX2, TEX13A, TASL, KLHL32, BGLAP, MAGEE2, SLC5A6, SLC22A3, H2AC4, UBQLN2, EDEM3, PLXNA3, TLX2, IGF2BP1, MEIG1, CCT4, ARHGAP6, RAB2B, RRP36, CCDC88A, TTC27, MAP3K8, H2AC16, SMIM10L2B, NXPH1, GMCL1, TAC4, SLC35B1, WIPI2, GUCA1B, RAET1L, FOXR2, NCR2, TUBE1, AWAT1, HEPH, BLTP3A, PCP4L1, DNAJC1, CDC50A, H4C9, CT55, ACE2, ATRX, TAF1B, TAAR8, SPANXN4, ODC1, CALHM4, PTRH2, OFD1, CFAP141, H2BC11, CFAP206, FAM229B, FAM3A, LHX4, FCER1G, ARX, GPRASP1, AKR1E2, TBX18, TLR8, EFR3B, MRC1, FAM184A, TMEM255A, ASPRV1, ASH1L, ITIH2, GNL3L, CD207, OPHN1, EIF1AX, ENOX2, NFKBIE, RGS5, SLC30A3, SEPTIN6, ZXDB, CALHM5, CYBB, GRHL1, UFL1, SSX3, OR4E2, TDRD10, NMNAT2, UPF2, MUC1, ARR3, MYB, IL17F, ADAM15, PYGO2, S100A7A, MAPRE3, PEAR1, FBXL4, PAIP2B, EFHD2, BTBD9, MRPL19, OPN1LW, PHB1, ECHDC1, GEMIN8, PDC, SPDYA, TINAG, TXLNB, MTM1, CYLC1, ZNF41, KHK, TRAM2, EFNA1, TSC22D3, FAM9B, TCEAL4, RBBP7, NYX, EHD3, RGSL1, CSH1, DEDD, INSRR, H2AC15, CD48, ATP6V1C2, MTIF2, MNDA, CLHC1, TCEAL8, ATP6AP2, KLF11, CACNG5, AMELX, POU5F1B, GPR31, PAK3, ADGRG4, OR6P1, TULP1, EML6, COMMD1, CPXCR1, LELP1, ZNF292, ZDHHC9, KCNK5, OR10G2, ATP1B4, CBLL2, NFU1, RNASEL, RTN4, BEND3, TRPC5OS, FBXO9, ADGRG6, FRMPD4, CXorf66, AGTR2, PDSS2, SLC22A16, NEXMIF, TPR, OST4, ZKSCAN3, CITED2, THBS3, PRCC, SPACA5, C1D, H3C7, PRKN, SATL1, SNX12, KCNK16, THOC2, TNFAIP3, IMMT, WAC, S100A4, BAK1, KIN, MAT2A, MORF4L2, UFC1, TMEM35A, NUP210L, ATG5, HLA-DRB5, ATF6, PSME4, SPIN4, PAGE5, VWDE, OCRL, SPEN, ZNF513, AMER1, ZMAT1, ARHGEF11, MAGEA10, ITPR3, ALAS2, TBXT, ADGRF3, PLAGL1, FCGR2B, BCAN, XIAP, RBM41, MAP3K15, ANKRD61, BRS3, PFKFB1, DCBLD1, CT45A2, PITRM1, BOLA3, ZRSR2, ZSCAN31, CD8B, MLN, CXorf58, TFEB, OR10K1, LAMA2, CD1C, OR6Y1, TENT5A, H1-4, METTL24, NUS1, CREB3L4, IL15RA, REEP1, GRID2IP, UBE2J1, RNF8, PLA2G4A, FAM8A1, SPIN2B, OGT, BACH2, CXorf51B, RASAL2, PRICKLE3, SWT1, DUSP23, ANKRD6, ITGB1, MTMR8, STX11, RNF144B, RSPO3, HS6ST2, ZKSCAN4, TAB3, PPEF1, CENPA, RAB32, L3MBTL3, NEBL, H2BC7, RBM17, PDSS1, SUPT7L, INO80B, CD99L2, H3C4, PIN4, TMEM185A, PEX13, HMGA1, SKA2, PAPOLB, PUDP, ZNF280C, LRRC71, FMR1, SRPX, DEFB112, SYNE1, GALNT14, SLC22A2, SLAMF8, RHOXF1, DRC1, IGBP1, H4C6, BRCC3, GAGE2A, CEP43, FAM9C, ACSL4, POMC, MICAL1, MAP3K5, POLR1A, GSTA3, CENPQ, GPR119, TMSB10, METTL25B, AKAP14, RAET1E, TSPYL6, NDUFS2, PTCRA, GFRAL, LUZP4, AAK1, MPZ, RAB41, MYOM1, CFAP45, RFX6, PGK1, ABI1, PRL, IGSF8, DAAM2, HEY2, BCOR, USP45, ZC3H12D, NIBAN1, DHX40, ARSL, RTL8C, CCDC22, DDI2, RAB10, TBC1D8B, PROKR1, NRK, CCDC160, HTR1B, RAB9A, PPP1CB, MSL3, HSP90AB1, H2BC6, CASP9, ACE, MCM9, SLC9A7, FUNDC2, CT83, MAOB, PHF6, IFNGR1, FYN, CREM, RAI2, MRPL2, DIP2C, S100A6, PNMA3, SLC1A4, TPM3, RAB13, EFNA3, OR2A4, PRR9, PHF14, PERP, FAXC, OTOF, TAF11, CYP39A1, SNRPG, DCAF12L1, PCARE, B3GNT2, CFAP47, JADE3, NT5E, CAP2, COX19, CCDC3, MTFR2, SLITRK2, LIMD2, SRSF3, ZSCAN12, ANGPTL1, IAH1, RFPL4B, GSTA4, KAT7, H1-2, KHDC1L, POLH, TCF23, ITIH5, KLHL15, SLC38A5, E2F3, PEA15, C6orf163, ARHGAP25, SSX7, TOMM40L, ATP1A2, ARMC3, H2BC8, ARMCX5, RPL36A, H3C11, ANKRD26, RNFT1, IGSF1, EDA, QSOX1, DEFB114, SOD2, WDR43, AKAP4, STK26, FAM171A1, ACYP2, LRCH2, CDNF, USP42, AIG1, MID1IP1, UBE2A, ARG1, LAS1L, NTRK1, LAMP2, FTHL17, CRP, GDI1, SYAP1, ARHGAP30, PGM3, GUCY2F, HDGFL1, GYG2, CCDC170, ARMCX6, COX7A2, GAGE12F, MDN1, ROS1, TOR1AIP1, PNCK, PHOSPHO1, ATXN1, FCGR2C, DOCK11, KCTD20, TREM1, MMD2, SYTL4, MSRB2, ZFP92, BMP5, RALGPS2, MAGEA4, FAM107B, TXLNG, ADAT2, ANKS1A, CXorf38, SMARCA1, CHM, MAGEB4, CNR1, HINT3, USP9X, SPATS1, MAS1, SMCHD1, PFDN2, AKAP12, TUBAL3, HTR2C, FCRL4, PDCD2, EFNA4, AMOT, ZC2HC1B, AFTPH, ACBD6, SSR4, MAGEH1, PGK2, FCRL2, UXT, DPPA5, CIMIP2C, CUL7, SLC50A1, STEEP1, ZNF648, RNF217, ASB13, RARS2, DPM3, HK2, MINDY3, CXCR3, TJAP1, ZC3H12B, DMD, IL22RA2, ETDB, PELI1, S100A7, EPHA2, VHLL, PREB, MAP7, PGRMC1, ACAT2, S100A2, ARMCX1, KLHL13, AFG1L, LOXL3, MAGEB5, ACOT9, NALF2, SUMO4, CLDN34, PPP3R1, PRDM1, PJA1, MTHFD2, RPGR, RAB40AL, LRRC73, SOWAHD, PLN, ST3GAL5, ACBD7, ALK, VCX, GPRASP3, FOXO3, SLC22A1, PDHA1, MSN, NDC80, SPIN2A, P2RY4, CHAC2, SUV39H1, UTRN, MAGEC1, HTRA2, TBC1D25, ZNF630, TRIM54, TAFAZZIN, ZNF318, LAMTOR2, DGUOK, DCAF12L2, CT45A1, ATP2B3, MPC1L, ICAM2, MAOA, CYSLTR1, DAGLB, DNASE1L1, NGFR, BTN3A2, REL, ISG20L2, MAGEE1, IDH3G, SH2D1B, DKC1, SNRNP27, OR10K2, CDKN1A, MTPAP, PHIP, MARCKS, CD109, STMND1, GJD4, CENPO, CD164, TSPYL1, USP49, NXPH3, WDPCP, USP26, ZNF652, RSPH10B, BAG2, NPHS2, CITED1, H2BC1, SMIM10, APPBP2, DGAT2L6, HAX1, SMIM9, NT5DC1, SH2D6, COQ3, COL4A6, UPRT, CCZ1, CACNG1, DDX3X, DCLRE1C, DCPH1, NONO, FCRLA, USP11, CDKAL1, NDP, LHFPL1, SPAST, DRC5, MID2, FBXO48, PPP1R2C, S100A8, AKR1C4, SNAP91, GMNN, NDUFAF4, EIF2S3, CLEC4F, XDH, THSD7A, KIAA1614, GGCX, HSPA14, IL6R, ZKSCAN8, GFOD1, ITM2A, CHMP3, NKAPL, LBX2, SLC7A3, UTP14A, ULBP3, DDO, DNAJC27, TMSB15B, CSHL1, FLAD1, SLC35B2, PRRG1, KDM6A, GRIA3, B4GALT3, DLK2, HECA, H2BW2, CLPS, SLAMF9, SUPT20HL1, XPNPEP2, CD8A, ST8SIA6, XKRX, SLC25A34, BNIP5, CCDC190, ID4, PHKA1, ZIC3, PHF10, TOX4, TMLHE, PHF8, ARSH, SLC29A4, IRS4, ZNF451, ASB3, ZNF165, BCKDHB, AKR1C3, CCT3, ZNF674, IL1RAPL2, SLAMF6, ABL2, ARHGEF2
Column: 13073_2025_1576_MOESM4_ESM.xlsx-Signif_genes_vs_ERpHER2n-Basal-genes_LumB_gain

Genes (1481): LVRN, TEX14, F2R, ARFIP1, SSUH2, GFRA3, DIMT1, RNF44, PRR11, RAB24, ANKHD1, PHB1, CCNO, SLC23A1, NDUFS4, SRP19, GAB1, TBCA, KPNA5, SLC48A1, ESPL1, UVSSA, NRG2, KRT78, TLR6, ADAMTS6, TMEM128, RGS7BP, AGA, ALDH7A1, PNRC1, IL17RC, WFIKKN2, GABRA6, RNF14, DMXL1, MACIR, SLC34A2, POU4F3, GM2A, MTMR4, FAM114A2, ANAPC4, PCDH1, ANKRD55, B4GALT7, QDPR, TAC4, NR2C2, ANXA6, GARIN3, MZB1, EME1, CCNI2, LRRC10, ERAP1, WDR17, NHP2, CENPK, TBC1D1, ROS1, IL13, CDC23, CCN6, C18orf54, SGTB, RFTN1, LAMA4, OR2V2, ANKRD6, OTOP1, CBX5, TMEM43, TSPYL4, INTU, UBE2E2, SLC2A9, DELE1, GABRB2, WWC1, RGMB, GCNT4, THOC3, ZNF354B, NKX2-5, HNRNPA0, FAM229B, DCTN4, HBEGF, SLC22A5, METTL6, NME2, RAPGEF6, SNX25, CBR4, SCAMP1, BOD1L1, PSD2, TBC1D9, SNX24, HACL1, HSPA4L, MEF2C, ZBED8, RRAGD, PCDH18, USP17L10, NR4A1, PPIP5K2, USP17L11, SESN1, GRXCR2, WDR36, DAZL, CLNK, SMIM14, ZNF652, NME1-NME2, SLC34A1, SLC25A48, LARS1, SAP30L, DDX4, PCDHGA3, SLC61A1, RNF150, RNF212, CGA, CCDC68, BEND3, PITX1, CLTB, RAB21, CTXN3, JAKMIP2, HTR4, CPEB4, NCKAP1L, KIF2A, LUC7L3, CKMT2, CACNG4, MINAR2, EFCAB3, RAPGEF2, DGKQ, MAML3, PDLIM7, LRRC59, PCDHGA7, ERBIN, RARS1, PCDH12, MSANTD1, TBC1D19, TLL1, NAF1, SLC4A9, SIMC1, SRSF1, THAP2, TRIM23, SPINK9, STC2, INO80C, OSTM1, SMIM31, ETF1, ZCCHC4, SCML4, STIM2, POLK, ARSK, DGKE, LARP1B, CNOT8, KRT5, DRD1, MRPS23, KRT2, PPP1R9B, KRT18, KAT7, SCGB3A2, MKRN2, PACRGL, ERGIC1, SLC16A10, GFM2, MRFAP1L1, TMA16, EPX, SLC35A4, KCTD16, MAP3K7, CFAP96, KRT85, ZBTB49, ZNF385D, CETN3, TRAPPC3L, CAMK2A, FBXL5, PDZRN4, RGS12, NME1, CSNK1A1, USP17L20, KRT80, KCNH6, SNX14, STRADA, PDE6B, HS3ST1, HTR1A, KRT86, SLC38A9, ZNF346, PRR13, GASK1B, FAM81B, SEPTIN8, RBM22, SATB1, GRIA1, BST1, LRAT, GPRC6A, REEP2, PCDHGA12, DEFB131A, ANAPC10, FBXO38, SRGAP3, PCDHGB6, GPRIN1, ATP5ME, FABP6, YAF2, TUBE1, ZNF396, MED7, PREP, TMED9, NPAS3, TMEM40, KCTD8, CXXC5, TGFBI, HMHB1, TACC3, SLC4A8, HAPLN1, PCBD2, PCDHGB1, GOPC, USP45, CSF2, RELL1, CFAP184, HACE1, KRT6A, FEM1C, CCDC112, TENM2, KLB, SEC24A, GRIP2, SLC36A1, OTP, MBTD1, DYNAP, CPLX2, GUCY1A1, PROB1, PCDHGB7, TNPO1, GLRA1, CALCOCO1, FGD5, VHL, TIMD4, HPGD, TRIM60, HDAC11, SNX2, SOWAHA, ZSWIM6, CRBN, SP1, N4BP3, UIMC1, DUSP1, ADGRB3, BLOC1S4, RARS2, SOX30, UBE2K, SPATA18, DOK7, SPINK6, FNIP2, BRD8, AKAP1, SNX3, CCDC149, DPH3, ARHGEF28, LACRT, ZFYVE28, HARS1, ARMC2, TSPOAP1, GLRX, PCDHGC5, EPB41L4A, ELOVL7, CLDN24, PGGT1B, SLC6A1, KIF4B, EVC, TSPYL1, PCTP, HEATR6, CAMK1, TMEM92, MCC, CDX1, KIAA1328, PECAM1, MAP3K3, TIGD6, EIF4EBP3, MYL5, GH1, DLX4, NSD1, KLHL2, NSG1, RFPL4B, DTHD1, ADAM29, S100P, HHIP, RNF130, MRC2, C5orf46, GIN1, TMEM156, KRT76, NEK1, INTS2, SORCS2, ACSF2, KCNIP1, PDLIM3, RNF43, VMP1, PDE4D, FCHO2, KRT74, HK3, SPRY4, YIPF5, PCSK1, RAD51C, COIL, ERAP2, ANKRD34B, DNAJC18, XYLT2, AGGF1, EDIL3, PDGFC, ZFP2, EBF1, GABRR1, ITGA5, NUP210, MND1, FNDC9, IPO11, ADRA1B, FBXO8, SPARC, PPM1E, LRRC70, NKX3-2, PTTG2, ANKDD1B, ZBTB24, GAK, METTL2A, MYOT, PCDHGA8, GPR151, LYRM7, CNTN4, ST8SIA4, ZNF721, GRK6, POPDC3, ACOT12, PFN3, CEP112, UFSP2, CYTL1, POC5, EGR1, VEGFC, SYNPO, SH3RF1, LYZ, EIF4E1B, EFHB, PCDHGB3, HAVCR1, RAB3C, HELT, RNF180, RSPH4A, ZNF454, AK9, ZNF354C, SREK1, FGF18, NSD2, PJA2, NOAZFP, NSG2, REV3L, FAXDC2, HS3ST5, HLF, AP3B1, USP17L27, PCDHGA11, ZNF300, METTL24, GPX3, C5orf15, SGO1, PWWP2A, SETD7, SLC60A2, ZNF474, SLC26A1, PCDHGA4, LIN28B, TCERG1, ATP10B, AFAP1L1, MAP9, HMMR, WDR1, FGFRL1, SEL1L3, DDX5, DCLK2, NPY5R, ARB2A, PCDH10, C4orf46, ZNF740, ELF2, MAP3K12, ZMAT2, SH3TC1, CATSPER3, SCN8A, RBPJ, CCDC69, MGAT4D, UTP18, RAB28, SLC25A31, MKRN2OS, CENPU, USP38, CSH1, GMCL2, PRR29, BACH2, FAM153A, PRICKLE1, KRT75, DDX46, CASP3, LCP2, CHD1, C1QTNF7, STK10, IL12B, NOCT, SRA1, RPUSD3, FAM193B, NEIL3, NXPH3, NOL11, SLU7, SMUG1, SSBP2, SREK1IP1, FAF2, ENDOU, UCP1, SENP1, IRF1, MAP1B, ITGA1, PTRH2, SPATA20, FGFR3, GRPEL1, SLC36A3, FBXW11, ZNF366, YPEL2, CCNG1, RAF1, IL6ST, TCOF1, NSA2, ANKRA2, PCDHGA9, ARPC4, HRH2, ADAMTS19, TRAPPC13, AMHR2, FTSJ3, TXNDC15, PUS7L, PDLIM4, MKS1, MACROH2A1, TMCO6, S100Z, F2RL1, EPN3, GRK4, MARCHF3, GALNT15, RIOK2, NEURL1B, JADE2, TMEM167A, SLC10A7, LOX, DLX3, SPRYD3, SNCB, SCN4A, TICAM2, WDR19, PPM1D, SYNCRIP, EFNA5, NR2E1, ITGA3, DHFR, APOH, THUMPD3, NPY1R, SGCD, NELFA, NFE2, PURA, IL15, NSUN7, GPX8, ABLIM3, ICAM2, NUDCD2, ARHGEF37, SPRY1, LDB2, SPMIP10, TIFAB, DHX15, GLRA3, MAEA, IL3, ITPR1, PNISR, TENM3, PDK2, SPZ1, FBLN2, CCKAR, PPARGC1B, GPR6, NDUFAF2, SPINK13, MFAP3, SPON2, COLQ, STXBP4, APPBP2, ZSCAN30, YTHDC2, SEMA6A, MPO, ARPC4-TTLL3, SYN2, SPINK1, SH3PXD2B, FIG4, SLC49A3, ZFYVE16, POLN, DYNLL2, TSEN2, MAN2B2, WNT8A, LRP2BP, CLRN2, HAVCR2, F2RL2, HOXC5, DCANP1, KLHL5, GRPEL2, IDUA, SMARCD2, CPNE9, CDC40, RAB3IP, MARCHF1, FAT2, NDUFC1, COL1A1, KRT6B, DTWD2, REEP5, GDPD1, FRK, IRF2, VCAN, TMED7, KRT71, CWC27, ZBED11, HOXC9, PHAX, VEZF1, VGLL4, BTNL8, KIAA1191, MXD4, PI4K2B, AXIN2, LRBA, RNF175, RNF4, SLCO6A1, SPDL1, HOXC8, DDO, ETFDH, RARG, LMAN2, LRRC66, PPP1R1A, FAM169A, TSLP, RBSN, ARL14EPL, GAPT, SLC27A6, TPGS2, LMNB1, PLK4, HTR1E, EAF1, SAMD14, HTT, MAT2B, SPINK14, IL31RA, ATF7, BCAS3, GRAMD2B, LETM1, ACSL1, TARBP2, FGB, SAR1B, STK32B, DCAF7, RAB33B, PABPC4L, IGFBP6, TMEM161B, SLC39A8, POLR3G, MICAL1, MED28, TRIM25, MRFAP1, TUBD1, KLHL3, CPLX1, PRR16, RWDD1, CLTC, BHMT2, ZFC3H1, KAT2B, BHMT, OR4D2, SIL1, PITPNC1, BHLHE40, KRT3, PFKM, FGFBP1, BRK1, KIF3A, TMEM117, MDN1, DCP2, CERT1, ADGRV1, GJB7, XTBD1, ANKFN1, HDAC2, PIGG, RPL9, ISL1, ADRB2, WDR41, CA10, ASB5, MAPK9, HOMER1, HDAC7, ABCC3, TADA2B, CEP57L1, ARID2, RAB27B, LARP1, SKA2, PPP2CA, PGM2, TRPC7, CYFIP2, SMIM32, NOP14, STARD4, ARL10, TOB1, CSH2, KRT1, CDO1, COX7C, ANKRD40, PCDHGC4, MXD3, HIGD2A, KRT81, NT5DC1, JAKMIP1, IGIP, FBXW7, SPOCK1, MTRES1, LCORL, TRIM37, ANKRD28, SCOC, SMAD5, USP17L28, TIGD4, ACTBL2, ERN1, COL2A1, CD14, SCPEP1, SLC2A13, CCDC47, IQGAP2, TRIM2, AMD1, SUMF1, CSHL1, C5orf52, SLC22A16, OR4D1, MAN2A1, FGFBP2, KDM3B, MEGF10, TAMALIN, JMY, TANC2, ORC3, CFAP99, HSPB3, TOM1L1, MSX1, SPATA4, LPO, SLBP, TAF7, MAB21L2, TMEM174, CCT2, VDR, GABRG2, BOD1, IK, CMYA5, CD74, CLK4, C6orf163, PRELID2, PCDHGA10, CPSF6, NR3C2, CCDC174, CARTPT, MARCHF10, OR2V1, LGR5, CXCL14, PCYOX1L, TATDN2, MAP3K1, UBE2B, GABRA1, CDC42SE2, FER, PCDHGA1, SPINK5, PPARGC1A, CHL1, USP17L13, PCDHGA2, LSM3, SHISA3, LHFPL4, RSAD1, TMEM131L, EGLN3, GEMIN5, SCGB3A1, ARL15, HARS2, MFSD8, FGA, CHCT1, HSF5, TMED7-TICAM2, TMEM129, FBN2, GALNTL6, ANKRD33, GABRR2, PCDHGA6, LSM1, HRH1, AKAP6, KIF2B, ZNF718, PPP2R2B, TRIM61, LMCD1, HINT1, SHROOM1, FAABTP, EVC2, ZNF385A, HOXC13, ISOC1, PIK3R1, CSAD, CPE, TWF1, PLPP1, TMEM100, ANKRD37, PANK3, RASA1, GZMK, TACO1, MSI2, UBE2J1, PCBP2, FAM162B, MTREX, WWC2, PAIP2, FHIP1A, EMC3, ZUP1, DCTD, PDE1B, TMEM144, SLC22A4, SERINC5, TCF4, SEPSECS, BTF3, SETD5, UBTD2, GFPT2, FLT4, ABHD18, RBM27, KIAA0232, ZNF879, STX18, NR2F1, BEST3, FAXC, ZNF518B, KRT7, TIMP4, MGARP, WFS1, TSPAN17, ZCRB1, PCDH7, GLRB, ADD1, TMEM154, ATP2B2, CEP44, NPY2R, ADRA2C, INPP4B, DDX60L, MED13, HOXC12, SPMIP2, STOX2, ARL8B, PRDM6, RGS9, SMIM15, USP17L12, DND1, TTC1, FAM13B, KRT8, POU5F2, IL9, RNFT1, HELZ, HMGXB3, GNPDA1, CNTN1, FST, TLR10, PRR7, DOK3, FSTL4, RAPGEF3, ENPP6, SLC25A4, GATB, TNIP1, POLG2, P4HA2, POLI, ARSB, ANKRD31, KRT84, ZCCHC9, LHFPL2, CAMLG, NUDT12, PELO, LRPAP1, LECT2, NREP, TCF7, ZCCHC10, CEP120, NR3C1, CPEB2, CPZ, NOP16, SLIT2, LIAS, LNPEP, ACOX3, BANK1, TMEM232, RASGEF1C, TBC1D14, IL5, CAND2, F12, DIAPH1, CSNK1G3, SCLT1, ZNF354A, MMD, CEP95, SEC63, SLC12A2, CC2D2A, HOXC4, ITGB7, ARHGAP26, C17orf67, PCDHGA5, ARAP3, GXYLT1, SAP30, DCAF16, KRT72, NME5, MBD2, PCDHGC3, MTMR14, JAGN1, SLC25A46, SMURF2, USP17L5, RANBP17, SUPT4H1, CIDEC, FAM194C, WNT7A, TTLL3, FAM170A, IL17RE, POPDC1, TBC1D5, KRT82, ATP6V0E1, AP3S1, OXTR, PRRC1, NT5E, PLRG1, ACE, MRPL27, THG1L, PRDM1, BNIP1, PCDHGB2, KRT73, DHX40, ELL2, CA4, TSSK1B, ANKRD40CL, MFAP3L, APBB3, KRT79, FGF1, FAM117A, SNCAIP, RPL32, CRELD1, WASF1, PRRT3, ADGRA3, CFAP97, HSPA4, RAD18, SLC30A5, MRPS27, C5orf24, CSF1R, MIER3, RFESD, PP2D1, RAB5A, COX11, ATG5, RTN4IP1, MILR1, ABLIM2, SFXN1, FAM114A1, SMIM8, ASPNAT, USP17L19, BRIP1, KCNMB1, SH3TC2, SLC6A7, TNS2, NFKB1, GNA13, RPS23, KCNIP4, LEAP2, SH3BP5, SMG8, NDST1, GPM6A, TKTL2, HOXC11, SETD9, TBX2, ZNF595, TAPT1, PRELID1, NPM1, RNGTT, INSYN2B, PKD2L2, CUEDC1, ANKHD1-EIF4EBP3, TNIP2, PRKCA, NPFF, TRNT1, CDC20B, ANKRD50, COL23A1, CD180, TMEM175, CDKL3, YEATS4, PPWD1, SMPD2, ZNF292, TLR1, COL10A1, CAPN7, USP17L30, FBXL17, SOD3, CLDN22, HAND1, CALHM5, TMEM192, ZFP62, HAND2, CNR1, SH3RF2, SLC36A2, CCNJL, FSTL5, NLN, ZNF732, MATR3, UGDH, FOXO3, TRMT44, FIGNL2, DDX41, SETMAR, AFG1L, ADAMTS20, KRT77, RFC1, CDK19, MYOZ3, KIAA0825, AFAP1, RXFP1, SOBP, OR2Y1, LRRN1, ZNF475, CRHBP, GTF3C6, PDE8B, CDKN2AIP, MARCKS, SNX18, ADAM19, C4orf33, TLR2, UQCRQ, USP17L4, PPARG, SLC25A2, PCGF3, ZBED3, RGS14, SOAT2, SPATA9, CLGN, NACA2, SPCS3, DSE, MSX2, CD79B, CENPH, RASGRF2, SPOP, PLAC8L1, SLF1, FAM193A, LYRM2, HOXC10, CYB561, ANXA10, SLC35A1, CHAD, PM20D2, RFX6, NEUROG1, G3BP1, GDF9, DMGDH, MSMO1, SLC35B1, NDFIP1, TBX4, SLC26A2, LIMD2, HGFAC, SRSF12, CTNNA1, MEIKIN, EDEM1, APELA, GPR78, TMEM106C, FAM151B, ATG12, HMGCR, RELL2, HSD17B4, CALHM4, SLC6A11, PPP1R2B, FCHSD1, AADAT, GPBP1, RPF2, GRIA2, DEPDC1B, UBE2D2, LYAR, GRM7, TMEM171, UBLCP1, TRAF3IP2, STARD6, ESM1, FAT4, C5orf63, DDX60, IL17B, PSMC5, OXNAD1, NWD2, CACNG1, WDR55, C5orf58, HNRNPAB, RBM46, CAV3, CFAP206, NUDT6, USP17L17, SLIT3, KIF20A, MOCS2, BRPF1, CTBP1, DCD, ACVR1B, APBB2, MSH3, CCNB1, MBLAC2, PGRMC2, RWDD4, VGLL2, SLC6A6, MCIDAS, HOXC6, THBS4, FANCD2, LRRK2, TNFAIP8, FRS2, SMIM20, KRT83, RPL26L1, SPOCK3, PPP2R2C, CNOT6, CCNC, CNOT2, USP17L24, SLC7A11, HTRA3, FAM53C, KCNN2, PCDHGB5, NMUR2, STK32A, CHCHD4, KLF3, TEX2, PAM, SEC13, SHISAL2B, GALNT10, DBN1, SMIM3, CCDC110, NICOL1, FAM53A, RAD50, MRPS25, EIF4B, CACNG5, LAP3, PDGFRB, IRAK4, MGAT1, AFF4, TRAPPC11, ZNF24, LYSMD3, DPYSL3, NCAPG, ATOX1, USP32, ARRDC3, HAUS3, PPHLN1, PROM1, CDHR2, PLK2, SORBS2, ZNF397, MYCBPAP, FGG, CRMP1, FNIP1, IL5RA, FAM184B, PFDN1, CAMK4, FBLL1, PPIL6, NDUFA2, SLC75A1, HNRNPA1, FHDC1, IRAK2, SKIC3, HEXB, OGG1, CLCN3, SGCA, CDC25C, IQSEC1, UTP15, SRFBP1, GTSF1, MGST2, FGFR4, SGCB, UNC5A, RMND5B, CAST, ATP5MC2, PSAPL1, RNF145, UBE2E1, BTNL3, LSM11, ING2, BTD, ACSL6, SEPTIN4, AFG2A, ADAMTS2, SV2C, NIPAL4, FOXI1, XPC, COPZ1, C5orf47, DOCK2, PTTG1, CHSY3, GPR150, RPS14, ZNF141, USP17L15, CRYBG1, MRPL22, SH3BP2, GZMA, SKP1, PDE6A, ITK, ATG101, DDX42, PALLD, SPAG9, AKIRIN2, BTNL9, RPS6KB1, ENC1, LIX1, GHRL, ERCC8, PRIMPOL, SLCO4C1, PPID, ATG10, PGCKA1, ELMOD2, FAM174A, PCDHGB4, CD164, TADA3, SPACA1, GABRP, C1QTNF2, VDAC1, ARSI, SPINK7, RHOBTB3, KRT4, FTMT, LGI2, CALHM6, EFCAB9, CLINT1, CACNA1G, IL4, NGFR, MTX3, KRT6C, DHX29, FYN, CREBRF, QRSL1, PTCD2, GRM6, PSMD12, TLX3, ZNF608, JADE1, ITGA2, TRIM36, MAST4, KCNMB4, LRRTM2, TLK2, ACVRL1, HSPA9, NAA15, SCRG1, TENT2, PARP8, PTPRB, PDSS2, GUCY1B1, SFRP2, ATG7, FANCD2OS, ARAP2, PPIC, MCTP1, CYSTM1, COQ3, APC, ATP8A1, GK3, LMBRD1, COMMD10, KCNH8, HPF1, CD38, MRFAP1L2, PHYKPL, XRCC4
Column: 13073_2025_1576_MOESM4_ESM.xlsx-Signif_genes_vs_ERpHER2n-Basal-genes_LumB_loss

Paper: PMC12667147 (part 5 of 6)
